Paper: PMC12029338
Source: Rummagene, which extracts columns of genes from supplementary tables. Genes are given as human symbols even where the study used another organism, and not in the table's order.

Column: metabolites-15-00277.nxml-Table_1-Gene
Genes (18): OGDH, PCK2, IDH1, PCK1, IDH3B, PDHB, SDHC, MDH1, PDHA2, SUCLG1, DLAT, IDH3A, ACO1, ACLY, SDHB, SUCLA2, ACO2, DLD
